Paper: PMC8631352
Gene lists read by software from the paper's tables and supplementary files (Rummagene). Names were converted to human gene symbols, whatever the organism studied; row order is not kept.

Column: Data_Sheet_1.docx-0-gene_id
Caption: samples that received anti-EGFR therapy. PYGs were extracted from previous reviews and shown in **Supplementary Table 1**  Click here for additional data file
Genes (10): CASP1 CASP3 CASP6 CASP8 GPX4 GZMA GZMB IL1B PYCARD SCAF11
